Gene lists read by software from the paper's tables and supplementary files (Rummagene). Names were converted to human gene symbols, whatever the organism studied; row order is not kept.

Genes (113): MSLN, ANXA5, BDNF, IL18, TARDBP, IL6R, CALB2, GOT1, S100A12, FABP3, TIMP3, CD63, HBA1, IL7, PTN, VEGFD, VSNL1, NGF, CXCL8, TEK, IL13, IL17A, CXCL1, BACE1, SFTPD, CCL11, CRP, NPY, CNTN2, ACHE, IL10, IL33, SLIT2, RUVBL2, NPTX2, APOE, FGF2, GDF15, CRH, GDI1, SQSTM1, SFRP1, SNCB, TNF, IL9, ENO2, AGRN, NEFL, PGK1, CCL26, CCL3, MDH1, HTT, IL1B, UCHL1, IL5, IL16, PRDX6, GDNF, TREM1, MME, SNCA, MAPT, PDGFRB, VCAM1, NPTXR, TAFA5, IFNG, VGF, SAA1, IL6, SMOC1, PSEN1, NEFH, NRGN, ICAM1, FLT1, CCL4, SNAP25, SOD1, CCL13, BASP1, PARK7, VEGFA, PGF, CCL17, REST, IGF1R, IL4, POSTN, FCN2, CD40LG, CXCL10, CST3, KDR, ARSA, GFAP, PDLIM5, CX3CL1, IL15, CSF2, TREM2, IGFBP7, YWHAZ, CCL22, IL2, S100B, FOLR1, NPTX1, CHIT1, CCL2, CHI3L1, KLK6
Column: 13024_2025_909_MOESM2_ESM.xlsx-Table_S1-ST1_AD_vs_CO_estimates; 13024_2025_909_MOESM2_ESM.xlsx-Table_S2-ST2_DLB_vs_CO_estimates; 13024_2025_909_MOESM2_ESM.xlsx-Table_S3-ST3_FTD_vs_CO_estimates; 13024_2025_909_MOESM2_ESM.xlsx-Table_S4-ST4_PD_vs_CO_estimates; 13024_2025_909_MOESM2_ESM.xlsx-ST1-ST1_Differential_Abundance_Analysis_across_Diseases; and 15 more

Genes (112): IGF1R, SAA1, BDNF, IFNG, IGFBP7, IL10, IL16, NEFH, ANXA5, REST, TAFA5, VEGFA, FLT1, NPTXR, TEK, HBA1, KLK6, NEFL, ENO2, CSF2, GDF15, FABP3, NPY, CCL4, IL9, GDNF, IL2, PDLIM5, IL1B, SFRP1, TREM1, CRP, CXCL8, CRH, VCAM1, VGF, CHI3L1, NPTX1, SNAP25, CXCL1, MAPT, NRGN, ARSA, APOE, BASP1, IL17A, CX3CL1, POSTN, TNF, CCL2, GFAP, S100A12, SNCA, FOLR1, CNTN2, BACE1, CCL13, PTN, SOD1, UCHL1, IL18, GOT1, PGF, CXCL10, TREM2, PRDX6, CD63, MSLN, ICAM1, IL4, MME, TARDBP, YWHAZ, SNCB, NPTX2, CCL11, VSNL1, PDGFRB, CALB2, CCL3, IL5, CCL17, RUVBL2, CST3, CCL22, SQSTM1, FGF2, S100B, GDI1, CD40LG, IL13, IL6R, PSEN1, CHIT1, TIMP3, IL15, IL7, SFTPD, VEGFD, PARK7, AGRN, FCN2, IL33, ACHE, IL6, HTT, KDR, CCL26, NGF, SLIT2, MDH1, SMOC1
Column: 13024_2025_909_MOESM2_ESM.xlsx-ST11-ST11_Alamar_123_Proteins_Estimates

Genes (9): CHI3L1, GFAP, SNAP25, NEFH, MAPT, NRGN, NEFL, TREM2, VSNL1
Column: 13024_2025_909_MOESM2_ESM.xlsx-ST12-ST12_AD_Relevant_proteins_estimates; 13024_2025_909_MOESM2_ESM.xlsx-ST14-ST14_AD_Relevant_Proteins_IQR

Genes (102): ARSA, SFRP1, IL5, GFAP, UCHL1, CXCL1, ICAM1, GOT1, FLT1, CX3CL1, CHI3L1, CD40LG, APOE, SMOC1, VEGFD, ACHE, ENO2, CXCL10, MAPT, PGK1, GDI1, CRP, KDR, TARDBP, CALB2, IGFBP7, CSF2, BDNF, IL7, BASP1, GDF15, CCL26, NEFH, NGF, MDH1, ANXA5, CCL17, CNTN2, CCL3, FGF2, CCL2, NRGN, IL1B, IL16, CST3, CHIT1, S100A12, GDNF, IL6, IL6R, SLIT2, CRH, IGF1R, CXCL8, IL18, MSLN, POSTN, IFNG, IL10, PARK7, TAFA5, SAA1, SOD1, VSNL1, SFTPD, PRDX6, AGRN, PGF, TREM2, IL17A, PDGFRB, VEGFA, IL9, CCL22, NPTXR, VCAM1, FABP3, SQSTM1, IL2, TREM1, TIMP3, SNAP25, IL4, NPTX1, PTN, IL15, CCL11, NEFL, CCL13, FCN2, SNCA, TEK, MME, CD63, FOLR1, YWHAZ, NPY, KLK6, NPTX2, PDLIM5, TNF, IL13
Column: 13024_2025_909_MOESM2_ESM.xlsx-ST16-ST16_Correlation_Results_Between_Alamar_and_SomaScan

Paper: PMC12625197
